Gene lists read by software from the paper's tables and supplementary files (Rummagene). Names were converted to human gene symbols, whatever the organism studied; row order is not kept.

Genes (12): ABCB1, ABCC2, ABCG2, CES1, CES2, CYP3A4, NR1I2, TDP1, UGT1A1, UGT1A7, UGT1A9, XRCC1
Column: v1.xml-Table_1-Gene

Paper: PMC2927346
